Paper: PMC12903559
Gene lists read by software from the paper's tables and supplementary files (Rummagene). Names were converted to human gene symbols, whatever the organism studied; row order is not kept.

Column: 12958_2026_Article_1524.nxml-Table_1-Alias
Genes (16): BRCA2, DMC1, HFM1, HORMAD1, MCM8, MCM9, MEI1, MEIOB, MLH3, MND1, MSH4, MSH5, RNF212, SPATA22, SPO11, XRCC2
